Paper: PMC7748906
Source: Rummagene, which extracts columns of genes from supplementary tables. Genes are given as human symbols even where the study used another organism, and not in the table's order.

Column: 8859826.f1.docx-0-Gene
Caption: Figure S1: normalization of gene expression. (A, B) Normalization of the GSE118916 dataset. (C, D) Normalization of the GSE54129 dataset. (E, F) Normalization of the GSE79973 dataset. (G, H) Normalization of the GSE19826 dataset. Blue represents data before normalization, and red represents data after normalization. Table S1: the integrated DEGs in gastric cancer. Table S2: the KEGG analysis of the 14 genes  Click here for additional data file
Genes (48): AEBP1, AHNAK2, ASPN, CAP2, CDH11, CLDN1, CLDN7, COL10A1, COL11A1, COL12A1, COL1A2, COL5A1, COL6A3, COMP, CPXM1, CRISPLD1, CST1, CTHRC1, CXCL8, FAP, FBN1, FN1, FNDC1, GPNMB, GUCY1A1, HOXC6, INHBA, MMP7, NID2, OLFML2B, PLEKHO1, PMEPA1, PRRX1, RAB31, RARRES1, SACK1D, SERPINH1, SFRP2, SFRP4, SPARC, SPOCK1, SPP1, SULF1, THBS2, THBS4, THY1, TIMP1, VCAN

Column: 8859826.f1.docx-0-Gene_1
Genes (47): ANXA10, ATP4A, BGN, C3, CA9, CAPN9, CDH3, CEBPB, CEMIP, CHI3L1, CLDN3, COL1A1, COL3A1, COL5A2, COL8A1, CXCL17, CXCL9, DPYSL3, EDNRA, EMILIN1, FJX1, FKBP10, GKN1, GKN2, GREM1, HOXB7, HTRA1, IL32, ISLR, ITGBL1, KCNE2, LGALS1, LY6E, MFAP2, MGP, MUCL3, PLA2G2A, PLAU, PSCA, SCGB2A1, SST, SULF2, TFF2, TMEM158, TREM1, VSIG1, VSIG2

Column: 8859826.f1.docx-0-Gene_2
Genes (48): ADH1C, ADH7, ADTRP, AKR1B10, ALDH3A1, AQP4, ATP4B, C16orf89, C6orf58, CA2, CHGA, CHIA, CLDN18, CPA2, CTSE, CWH43, CYP2C18, DUOX2, ERLN, ESRRG, ETNPPL, FAM3B, FBP2, FUT9, HPGD, KCNJ16, KRT20, LIPF, LTF, LYPD6B, PGC, PIK3C2G, PSAPL1, PTPRZ1, RASSF6, RDH12, REG1A, RFX6, SCNN1B, SLC26A9, SOSTDC1, SSTR1, SULT1C2, SYTL5, TCN1, TFF1, TMED6, UGT2B15

Column: 8859826.f1.docx-0-Gene_3
Genes (47): ACKR4, ADGRG2, AKR7A3, AMPD1, ANG, ARL14, CAPN13, CAPN8, CKMT2, CLIC6, CNTN3, COL2A1, CYP2C9, CYSTM1, DGKD, DNER, FA2H, FCGBP, FMO5, GC, HEPACAM2, HYAL1, IL1R2, IRX3, KCNJ15, KLK11, LDHD, MAL, MAP7D2, MRAP2, MSMB, MUC5AC, PBLD, PDILT, PIGR, PKIB, PLAAT2, PLAC8, PLLP, PWWP3B, PXMP2, SLC28A2, SMIM24, SOWAHA, ST6GALNAC1, SULT1B1, UPK1B

Column: 8859826.f1.docx-0-Gene_4
Genes (48): AADAC, AKR1C1, ALDH1A1, ALKAL2, ANKRD22, APOBEC1, AZGP1, BCAS1, C1orf116, CCKBR, CLTRN, CNTD1, CYP3A5, DDX60, ELAPOR1, EPN3, FOLR1, GHRL, GSTA1, GUCA2B, ITPKA, KLHDC7A, LIPH, LRRC31, LRRC66, MYZAP, NEUROD1, NOSTRIN, NTN4, PPFIBP2, RAB27A, RAB27B, REG3A, RNASE4, SCGN, SELENBP1, SH3RF2, SLC60A1, SMIM5, SPINK1, STX19, SULT2A1, TENT5C, TMEM171, TNFRSF17, TRIM50, XK, ZNF57

Column: BMRI2020-8859826.nxml--Rank_methods_in_cytoHubba
Caption: The genes that scored in the top 20 by five methods are shown in **Table 3**  The genes that scored in the top 20 by EPC, MCC, MNC, degree, and closenessFN1COL1A1COL3A1COL1A2CXCL8SPP1BGNTIMP1FBN1VCANCOL5A2SPARCTHY1COL2A1THBS2C3CDH11COL5A1COL12A1SERPINH1
Genes (21): ASPN, BGN, CDH11, COL11A1, COL12A1, COL1A1, COL1A2, COL2A1, COL3A1, COL5A1, COL5A2, COL6A3, FBN1, FN1, MCC, SERPINH1, SPARC, SPP1, THBS2, TIMP1, VCAN

Column: BMRI2020-8859826.nxml--Unnamed_2
Genes (20): BGN, CDH11, COL10A1, COL11A1, COL12A1, COL1A1, COL1A2, COL2A1, COL3A1, COL5A1, COL5A2, COL6A3, COL8A1, FBN1, FN1, SERPINH1, SPARC, THBS2, TIMP1, VCAN

Column: BMRI2020-8859826.nxml--Unnamed_3
Genes (20): ASPN, BGN, CDH11, COL11A1, COL12A1, COL1A1, COL1A2, COL2A1, COL3A1, COL5A1, COL5A2, COL6A3, CXCL8, FBN1, FN1, SPARC, SPP1, THBS2, TIMP1, VCAN

Column: BMRI2020-8859826.nxml--Unnamed_4
Genes (20): BGN, CDH11, COL11A1, COL12A1, COL1A1, COL1A2, COL2A1, COL3A1, COL5A1, COL5A2, COL6A3, CXCL8, FBN1, FN1, SERPINH1, SPARC, SPP1, THBS2, TIMP1, VCAN

Column: BMRI2020-8859826.nxml--Unnamed_5
Genes (20): BGN, C3, CDH11, COL12A1, COL1A1, COL1A2, COL2A1, COL3A1, COL5A1, COL5A2, CXCL8, FBN1, FN1, SERPINH1, SPARC, SPP1, THBS2, THY1, TIMP1, VCAN
